Paper: PMC5578452
Gene lists read by software from the paper's tables and supplementary files (Rummagene). Names were converted to human gene symbols, whatever the organism studied; row order is not kept.

Column: nihms559590.nxml--Gene
Caption: p=8.94×10−3; Benjamini p value adjustment, p =0.36; all results were derived from three replicates. **Table 2**  Cluster of ribosomal genes identified as selenium regulatorsRPL14RPL10ARPL23RPS5RPS29RPS27RPS3ARPS12RPS15RPS9RPS24RPL36RPS23RPS21RPS6RPL6RPL37
Genes (17): RPL10A RPL14 RPL23 RPL36 RPL37 RPL6 RPS12 RPS15 RPS21 RPS23 RPS24 RPS27 RPS29 RPS3A RPS5 RPS6 RPS9
